Source: Rummagene, which extracts columns of genes from supplementary tables. Genes are given as human symbols even where the study used another organism, and not in the table's order.

Genes (5): BRD2, BRD3, BRD4, BRDT, EP300
Column: jm3c00906.nxml--Unnamed_0
Caption: gain a more complete picture of both the BET bromodomain and non-BET bromodomain selectivity (**Table 3**)  Broader Bromodomain Profile of 31 in Two Assay FormatsbromodomainBRD2BRD3BRD4BRDTEP30020 non-BET bromodomains

Paper: PMC10726358
